Source: Rummagene, which extracts columns of genes from supplementary tables. Genes are given as human symbols even where the study used another organism, and not in the table's order.

Genes (54): UTP4, MED17, RASL10B, PSMC4, GINS4, EXOSC9, DCLRE1A, COG3, PCM1, TGFBI, MNAT1, TRAPPC9, DR1, MCM3, AATF, WBP1, NUTF2, FCF1, SKP1, LSM5, NGDN, MED21, GDI1, BNIP1, NCAPG, ARRB1, PIGK, PABPC1, LYRM4, ESF1, RRS1, SPC25, POLR2G, NSA2, SNU13, NSMCE3, DHX8, UBA2, TRAPPC5, GUK1, MAU2, PRPF3, TRAPPC4, PYCR1, NSMCE2, PSMD3, XAB2, GTF2H1, SUMO1, LSM4, UTP6, EXOC1, WDR46, TRNT1
Column: 11357_2022_604_MOESM2_ESM.xlsx-RLS-values-Unnamed_0
Caption: We randomly selected a single plate containing subset of (Table **S2**)  Supplementary file2 (XLSX 20 KB)

Genes (53): SNU13, UBA2, SUMO1, UTP4, PIGK, FCF1, WDR46, LSM4, TRAPPC4, TRAPPC9, NSA2, RRS1, PYCR1, MED17, MAU2, POLR2G, DR1, NSMCE3, BNIP1, GDI1, NUTF2, PSMC4, PCM1, ARRB1, PSMD3, MED21, WBP1, SKP1, EXOC1, PRPF3, GTF2H1, GINS4, DCLRE1A, NGDN, XAB2, LYRM4, ESF1, PABPC1, AATF, MCM3, NSMCE2, EXOSC9, LSM5, NCAPG, MNAT1, DHX8, RASL10B, TRAPPC5, UTP6, COG3, TGFBI, SPC25, TRNT1
Column: 11357_2022_604_MOESM2_ESM.xlsx-Raw_RLS-groups-GUK1
Caption: We randomly selected a single plate containing subset of (Table **S2**)  Supplementary file2 (XLSX 20 KB)

Genes (442): SMC5, RRP9, CDC42, POLR1B, DNTTIP2, NSF, POLR2H, MSMO1, MED8, EXOSC4, CACNB3, MED14, UTP4, RRP36, EXOC7, NOB1, GUK1, PSMD3, DDX47, NCKAP1L, CCL1, UTP25, RPN1, DHX15, MAK16, ADAT2, MOB2, SNRNP200, CDC16, MCM5, PCM1, WDR12, FUT2, SMC1A, POLR2B, LSM3, PLCG1, CCT8, TRAPPC1, PEX5, DCP2, SH2D3A, SRP68, EXOC4, AQP9, NUBP1, GINS4, NOP58, DOLK, RFC3, TRNT1, AAR2, DAD1, AATF, RRP1, NFS1, NLRP2, FMN1, RPS13, FRS2, GAB1, SOX9, TAF5, CKS1B, CDC34, TTC4, CCT2, RIOK1, TSR1, TBL1XR1, TRAPPC3, ACP1, NOP10, NDC1, EXOSC5, CDIPT, EXOC8, TRMT61A, UBE2K, GTF2H1, RRN3, MCM6, TAF7, TBL3, DOP1A, RTP1, SNU13, SPTLC2, NOP2, SNRPD1, IMP3, PWP2, TIMM23, RAB1A, SMC4, NSMCE2, PGS1, GRWD1, NAF1, PADI1, ALG1, NRDC, BRF1, YKT6, NOP14, VTI1B, TRAPPC2, TIMM10, EXOC2, CETN3, MCM7, RFT1, TAF4, CWC25, POLR3K, BET1, GNPNAT1, TAF10, SNAP25, TOMM22, VSX2, TSEN34, CDC7, TOP2A, COP1, DHX38, GPN3, UTP11, HIP1, MCM4, DDX19B, PGA3, DNA2, TAF9, ADAT3, CD226, FHL1, AFG2A, SRP72, EIF3B, RUVBL1, NIP7, PTGS1, MDN1, KRR1, EMG1, DPAGT1, PRPF31, COG4, HSF1, DKC1, RPF2, CDK7, GDI1, GTF2H3, NXF1, MCM2, DR1, NOP56, POP5, RPL30, KDELR1, ALG2, MBD5, TAF12, DPM1, SUPT16H, RIOK2, FCF1, TRMT112, CSE1L, CNOT1, PPP1R7, UTP15, CDS1, RPS3, LSM8, RPL18A, TIMM9, UTP3, TCP1, STN1, NEDD4L, CDC23, CHEK2, FBXW7, SEC24B, EFNB1, SUPT6H, ORC5, USP6, DENND2B, UGP2, RPS5, PLP2, HAS1, XAB2, SEC62, SURF6, CCT3, SRP54, CCT6A, MLST8, MAS1, CWC22, BMS1, TIMM50, HSCB, RPLP0, RSL24D1, YJU2, STX5, NSMCE3, BNIP1, RPS20, LSM4, CACNB4, TRAF3IP2, RPS2, PCF11, YIF1A, MED4, POLR2J, POLR2C, EXOSC7, PYCR1, NOP9, ABCE1, SPP2, HSPE1, CDC20, RFC5, ATR, ANAPC5, SHQ1, SCFD1, LSM5, ZPR1, EIF1, DHX16, XPO1, CTDP1, STK3, URB1, CLEC14A, GPN2, PDCD11, PRPF3, DIS3, OSGEP, SEPTIN7, SF3A2, TMEM171, PRPF19, SF3A3, SAXO6, PIGC, MCM10, NUP85, DNAJC19, LSG1, RRP15, DNAI7, VCP, GPAA1, RIMS2, RPH3AL, PSMC4, RFC2, DTYMK, EXOSC9, ALG13, DNLZ, SOFU1, TGFBR1, RPL10, SNRPD3, UBA1, CDC37, CNOT2, RCL1, TRMT5, ARRB1, APOBEC3G, EXOSC1, EYA1, SRF, POLR1C, SSPN, PIGQ, ANAPC11, NUTF2, SPTLC1, TRAPPC4, UTP20, EXOC1, CDC5L, ACVRL1, CYTH1, POP4, TIMM17A, NUS1, NOP53, CDC27, SEC61A1, IMP4, CDC6, TPI1, MCM3, NSA2, NUF2, DHX8, TAMM41, SF3B3, ESCO1, MPHOSPH10, SKP1, UPRT, POLR2E, RPTOR, ORC1, UTP23, DMAP1, IDI1, COG3, MED21, CCT7, PWP1, ORC2, RPN2, USO1, SLU7, LSM2, SUPT5H, SAMM50, SMC3, NAB2, WDR43, RPS15, TIMM44, RPF1, MED6, NAT2, SNRPD2, CCT5, RRS1, UBE2I, NEO1, SEC63, GTF2H4, PMPCA, TXNL4A, CCT4, NXT1, TRAPPC9, MNAT1, TRAPPC10, CHCHD4, HSPD1, PSMC5, RPL3, CLP1, RRP12, APC2, SEC13, DDX52, TOMM20, PIGK, WBP1, RAD21, BDP1, SRP14, YRDC, PGK1, PIGN, PABPC1, PAM16, WDR82, NUP93, CIAPIN1, GTPBP4, TOMM40, HEATR1, MED10, RFC4, TAF13, PSMC1, NGDN, POLR1A, GINS3, SBDS, RPL32, ESF1, CIAO1, PES1, TIMM22, SF3A1, MED7, CIAO3, POLR2L, PSMC2, SDHC, KCNH2, EXOC3, AURKB, WDR46, UTP18, SSU72, WDR36, CD248, TRAPPC5, RPL28, NHP2, RBM28, SUMO1, CDC45, MED17, ALG14, TAF11, PSMD14, KRI1, NMT1, PLRG1, EXOC5, USE1, SMC2, RFC1, TAF1, RPL5, TAF6, UBA2, UFD1, POLR2G, NMD3, BTAF1, EXOC6, TSEN2, NOL6, RPLP1, KCNJ6, EBNA1BP2, RUVBL2
Column: 11357_2022_604_MOESM1_ESM.xls-worm-human_orthologs-name
Caption: Of these, 856 have orthologs in both nematode worms and humans (Fig. 1; Table **S1**)  Supplementary file1 (XLS 579 KB)

Genes (53): TRNT1, GUK1, DCLRE1A, NCAPG, PSMD3, PCM1, NSA2, PSMC4, SKP1, WDR46, SNU13, ARRB1, PRPF3, NGDN, PIGK, ESF1, NUTF2, PYCR1, DHX8, GTF2H1, EXOSC9, AATF, LSM5, EXOC1, TRAPPC5, FCF1, TRAPPC4, BNIP1, LYRM4, NSMCE3, UBA2, XAB2, NSMCE2, LSM4, MCM3, TGFBI, POLR2G, MNAT1, UTP4, UTP6, SPC25, MED21, SUMO1, WBP1, DR1, TRAPPC9, PABPC1, GDI1, MED17, GINS4, MAU2, COG3, RASL10B
Column: 11357_2022_604_MOESM1_ESM.xls-Function_of_tested_essent_genes-Description
Caption: Of these, 856 have orthologs in both nematode worms and humans (Fig. 1; Table **S1**)  Supplementary file1 (XLS 579 KB)

Paper: PMC9616985
